Paper: PMC8991264
Source: Rummagene, which extracts columns of genes from supplementary tables. Genes are given as human symbols even where the study used another organism, and not in the table's order.

Column: 41598_2022_Article_9773.nxml--Item
Caption: and EP yield, the following formula was used to fit the data in Table 1.1\documentclass[1**2**]  The coefficient of each item and ANOVA results of regression equations with different factors and EP yieldsConstantF12F1F22F2F3F4F5F6F7
Genes (6): F7, F3, ATP5PF, F5, F12, F2
